Paper: PMC7523949
Source: Rummagene, which extracts columns of genes from supplementary tables. Genes are given as human symbols even where the study used another organism, and not in the table's order.

Column: pone.0239196.s013.docx-0-Gene
Caption: The conditions of PCR, lengths of amplicons, and sequences of primers are shown in **S1 Table**  Primers and PCR conditions for bisulfite genomic sequencing.(DOCX)  Click here for additional data file
Genes (6): TREM2 CLU ABCA7 PICALM APOE CR1

Column: pone.0239196.s014.xlsx-Sheet1-Gene
Caption: SNPs genotyped in the test and replication groups are shown in S1–S3 Figs and **S2 Table**  Statistical analyses of the differences of methylation at single CpG sites between control and AD.(XLSX)  Click here for additional data file
Genes (6): APOE BIN1 ABCA7 CR1 PICALM CLU
